Paper: PMC8828780
Gene lists read by software from the paper's tables and supplementary files (Rummagene). Names were converted to human gene symbols, whatever the organism studied; row order is not kept.

Column: 41467_2021_27864_MOESM5_ESM.xlsx-EPIC_IDOL-Ext-UCSC_RefGene_Name
Caption: 450k IDOL-Ext versus the pickCompProbes EPIC library obtained using functions in the minfi Bioconductor package**1**  Dataset 1
Genes (725): ABCB8, ABCC1, ABCG1, ABI3, ACAD10, ACAD9, ACCS, ACSF2, ACTN4, ACVR1, ADA, ADAM23, ADAP2, ADARB1, ADD1, ADGRD1, ADGRL4, AEN, AFF3, AHCYL2, AHDC1, AKAP6, AKT3, AKTIP, ALPK3, ALPL, AMPD3, ANKEF1, ANKFY1, ANKRD12, ANKRD34A, ANKRD6, ANKS1B, ANO6, AOPEP, AP3S1, APBA2, APCDD1, APCDD1L, APH1A, ARG1, ARHGAP15, ARHGAP18, ARHGAP25, ARHGAP26, ARHGEF3, ARHGEF37, ARHGEF7, ARID3A, ARID5B, ARL15, ARMC5, ARMC9, ARPIN, ARSB, ART1, ASB13, ASH1L, ASPRV1, ASXL1, ATG16L1, ATG16L2, ATOX1, ATP12A, ATP5MGL, ATP6V1B2, ATXN1, ATXN7, B3GALT4, B4GALT1, BACH1, BACH2, BAIAP2, BAIAP3, BCL11B, BCL2, BEAN1, BFSP2, BIN3, BLOC1S2, BRDT, BST2, BTBD19, BUB1, C11orf71, C12orf43, C1QTNF7, C2orf68, C3orf52, CABIN1, CACNA2D3, CALR, CAPN12, CAPN2, CAPZB, CARD19, CASZ1, CBFB, CBX4, CCDC57, CCDC88C, CCND3, CCNG2, CCNL1, CCNY, CCR5, CCSER2, CD180, CD248, CD300A, CD300E, CD48, CD53, CD55, CD6, CD72, CD8B, CD93, CDC42BPB, CDC42EP3, CDH24, CDH5, CDK13, CDK17, CDYL, CEACAM1, CELSR1, CENPA, CENPF, CENPT, CEP126, CEP170, CFAP36, CHD7, CHI3L2, CHMP7, CHST11, CHST15, CHURC1, CIB1, CKAP5, CLASP1, CLEC16A, CLIP1, CLK4, CLN5, CLPTM1L, CNBD2, CNNM3, CNR2, CPN2, CREB5, CRYL1, CSMD2, CSTPP1, CTDSP1, CTLA4, CTNND1, CTSB, CUL9, CYFIP2, CYLD, CYP19A1, D2HGDH, DAB2IP, DAD1, DAG1, DAPK2, DAXX, DBN1, DCAF5, DCUN1D3, DEAF1, DEDD2, DENND2B, DGCR2, DGKZ, DGUOK, DHRS3, DHX30, DHX36, DIP2A, DIS3L2, DNAAF10, DNAH3, DNAH8, DNAJC6, DOCK10, DOCK8, DPEP2, DPP9, DRC10, DRC11, DTL, DTNB, DTX1, DUSP14, DYNC1H1, DYRK2, EDEM3, EFHD2, EFTUD2, EGF, EHMT2, EIF3E, EIF3J, EIPR1, ELK3, EMCN, EPSTI1, EPX, ERICH1, ESR1, ETS1, EVL, EWSR1, EXOC4, EXT1, FAM107B, FAM131A, FAM168A, FAM193B, FAM234A, FAM234B, FAM53B, FBLN7, FBXL17, FBXO21, FBXO31, FBXO32, FCAR, FHIT, FLOT1, FMN1, FMNL1, FNDC1, FOXK1, FOXN3, FOXO1, FOXP1, FXYD1, FYB1, FYCO1, FYN, GADD45G, GALNT12, GALNT2, GALNTL6, GAPDH, GCNT2, GCSAM, GDI2, GFI1, GLB1, GML, GNG13, GNG7, GPHN, GPR107, GPR146, GPR162, GPRC5A, GRAP2, GRB2, GRIK1, GSDME, GSG1L, GSK3B, GSTO1, GTPBP3, HDAC4, HDAC7, HERC3, HERPUD1, HIPK3, HIVEP3, HLA-DMB, HMGB2, HMOX2, HNRNPDL, HOPX, HPS4, HPSE2, HRAS, HTT, ICA1, IFT38, IGF1R, IGSF3, IKZF2, IKZF4, IL12RB1, IL1RN, IL21, IL33R, IL6R, IL6ST, IMMT, ING5, INTS15, ISCU, ISL2, ISM2, ITGAE, ITGB2, ITPR3, ITPRIP, JADE2, JARID2, KANSL1, KAT2A, KATNAL1, KAZN, KCMF1, KCNAB2, KCNIP2, KCNJ10, KCTD19, KDM2B, KDM5B, KEAP1, KIAA0513, KIAA1549L, KIF13B, KIF3B, KIFC3, KIR2DL4, KLC1, KLF12, KLF13, KLF16, KLF7, KMT5B, KRT73, L3MBTL4, LAG3, LASP1, LBH, LCK, LEF1, LEPROTL1, LETM1, LGMN, LILRA2, LIMS1, LMTK2, LPIN2, LPP, LRP1, LRP5, LRRC28, LRRTM2, LST1, LYST, MAD1L1, MAEA, MAML2, MAN1C1, MAP2K3, MAP3K12, MAP3K20, MAP4K2, MAPK1, MAPK14, MAST2, MB21D2, MCM5, MDM4, MED26, MEIS1, METTL17, MFHAS1, MINDY1, MINDY4, MKS1, MLLT10, MORC2, MOV10, MPRIP, MSH5, MSI2, MTA3, MTCL2, MTSS2, MVB12B, MVD, MYADM, MYL4, MYO1C, MYO1D, MYO1F, MYO3B, MYO5A, NADK, NALF1, NASP, NBR1, NCALD, NCF4, NCOA1, NCOR2, NCR3, NDC1, NDRG4, NDUFAF5, NECTIN1, NELL2, NENF, NFATC2, NFKBIE, NHEJ1, NHLRC4, NIN, NINJ2, NLRC5, NMRAL1, NMT2, NOTCH1, NPFF, NPFFR1, NR4A3, NR5A2, NRROS, NSMCE1, NTN4, NUDT3, OLFML3, OSBPL10, OVOL1, P4HA2, PALLD, PAQR8, PARP12, PARP15, PARVB, PASK, PAX5, PBLD, PCSK7, PCYOX1, PDE4B, PDE7A, PEX19, PFKFB3, PFKM, PHC2, PHKB, PHLDA1, PHOSPHO1, PIGL, PIGQ, PIGU, PIK3AP1, PIK3R1, PILRB, PITPNB, PITPNC1, PITPNM2, PKM, PLA2G6, PLAAT4, PLAGL1, PLAT, PLCB1, PLEC, PLEKHA1, PLGRKT, PLXDC1, PLXNB2, PMP22, POFUT3, POGLUT1, PPFIA1, PPP1R12A, PPP2R5C, PPP3CA, PRDM2, PREP, PRKAR1A, PRKCE, PRKCH, PRKCZ, PRKDC, PRKN, PRMT7, PRNP, PSD, PSMB8, PSMD13, PTK2, PTK2B, PTPN7, PTPRA, PXN, PYGB, RAB11FIP1, RAB11FIP5, RAB27A, RAB8B, RABGAP1L, RABL6, RAD51B, RAPGEF1, RARA, RASA3, RASAL2, RASGRP2, RASSF1, RAVER2, RBM17, RBM33, RBM38, RCBTB1, RCSD1, RERE, RFTN2, RFX8, RGL1, RGS1, RGS10, RGS12, RGS14, RILPL1, RIPOR2, RMP64, RNF10, RNF103, RNF157, RNF19A, RNF217, RNF44, RNLS, ROR1, RORA, RPS26, RPS6KA1, RPS6KA2, RPTOR, RRM2, RSF1, RTN2, RUNX1, RUNX2, RUNX3, RUVBL1, S100A4, SACK1F, SACK1H, SAFB2, SAP30BP, SATB1, SBF2, SCAI, SCLY, SCN11A, SCN3A, SENP5, SEPTIN11, SEPTIN9, SERINC5, SERPINB6, SERPINC1, SETD1B, SETD7, SFMBT2, SGMS2, SH2B3, SH2D1B, SH2D3C, SH3BP5, SHANK1, SHTN1, SIN3A, SIPA1, SIRPG, SLC12A3, SLC12A7, SLC15A3, SLC22A11, SLC2A7, SLC31A2, SLC34A1, SLC35E1, SLC38A1, SLC39A1, SLC39A11, SLC41A1, SLC43A3, SLC45A4, SLC7A6, SLC9A9, SMAD3, SMARCAL1, SMARCB1, SMCO1, SMG6, SMYD2, SNAP29, SNPH, SNRK, SNX29, SORBS1, SORBS2, SORL1, SPECC1, SPN, SPOP, SPOPL, SPRED2, SPTBN1, STIM1, STK10, STK24, STX8, SUN1, SUOX, SURF4, SUSD6, SWAP70, SYNGR3, TAB1, TAGAP, TAP2, TARBP1, TAS2R4, TASOR2, TBC1D10A, TBC1D12, TBC1D22A, TBC1D2B, TCF12, TCOF1, TEAD1, TENT4B, TESC, TFR2, TG, TIGIT, TIMP2, TLE3, TM7SF3, TMCO4, TMEM116, TMEM144, TMEM154, TMEM184B, TMEM219, TMEM243, TMEM52B, TMEM63B, TMIGD1, TNF, TNFRSF10A, TNFRSF13C, TNFSF4, TNIK, TNR, TNRC18, TNS4, TOX, TRABD2A, TRAF3IP3, TRAPPC10, TRAPPC9, TRDMT1, TRERF1, TRIM14, TRIM2, TRIM4, TRIM8, TRIP4, TRPV2, TRRAP, TSLIG1, TSPAN14, TTLL5, TULP4, TUT4, TXK, TXNL4A, UBAC2, UBASH3B, UBE2E2, UBE2H, UBR5, UBTF, UBXN11, UCP2, UNC5CL, USP20, USP24, USP3, USP6NL, UTRN, UXS1, VCL, VGLL4, VOPP1, VPS13B, VPS41, VSIR, VWF, VXN, WDFY1, WDPCP, WIPF1, WWOX, XXYLT1, YARS1, YPEL2, YWHAZ, ZBTB17, ZBTB2, ZBTB20, ZBTB7B, ZC3H18, ZFYVE21, ZFYVE28, ZKSCAN1, ZNF12, ZNF20, ZNF414, ZNF740, ZNF804B, ZNF827

Column: 41467_2021_27864_MOESM6_ESM.xlsx-450k_IDOL-Ext-UCSC_RefGene_Name
Caption: library picking the top 50 most hyper- and hypomethylated CpGs per cell type, totaling 1**2**  Dataset 2
Genes (1002): AAK1, ABCB4, ABCC1, ABCC2, ABCG1, ABCG4, ABCG8, ABHD4, ABI2, ABR, ABTB2, ACOX3, ACSF2, ACSF3, ACSL1, ACVR1, ACVRL1, ADAM23, ADCY3, ADGRG1, ADGRG7, ADORA2A, AEBP2, AEN, AHCY, AHDC1, AIG1, ALDH5A1, ALDH7A1, ALPK1, ALPK2, ALPL, AMBRA1, AMPD3, AMT, ANKFY1, ANKIB1, ANKRD11, ANKRD16, ANKRD24, ANKRD34A, ANKRD44, ANKRD55, ANP32E, ANXA2, ANXA4, AP1B1, AP2M1, AP5B1, APBB1, APBB2, APOBEC2, APOL3, APOLD1, ARAP1, ARB2A, ARG1, ARGLU1, ARHGAP12, ARHGAP15, ARHGAP25, ARHGEF10, ARHGEF10L, ARHGEF7, ARID1B, ARID3A, ARID3B, ARID5B, ARL3, ARMC5, ARPP21, ARSB, ART4, ASB13, ASB6, ASPRV1, ATG16L2, ATG2A, ATG7, ATN1, ATOSB, ATP11A, ATP5MC2, ATP6V1B2, ATP6V1H, ATP8B2, ATPSCKMT, ATXN1, ATXN2, ATXN7, AUTS2, AVPI1, B3GLCT, B4GALT3, BABAM2, BAIAP2, BCDIN3D, BCL11B, BCL2L14, BEND7, BIN2, BIN3, BMAL1, BRD2, BRDT, BTBD19, C11orf21, C1orf21, C2CD2L, C3orf52, C9orf78, CABLES1, CACNA1C, CACNA2D3, CACUL1, CALHM4, CAMK1D, CAMK2D, CAMK2G, CAMKMT, CAPN2, CARD11, CARD19, CASQ2, CASZ1, CBFA2T3, CBX4, CCDC141, CCDC198, CCDC33, CCDC6, CCDC62, CCDC69, CCDC88B, CCDC88C, CCL1, CCND3, CCNG2, CCPG1, CCR1, CCR4, CCR5, CCR7, CCR9, CCRL2, CD180, CD244, CD248, CD300A, CD38, CD53, CD55, CD58, CD81, CD8B, CD93, CDC25B, CDC42BPB, CDC42EP3, CDCP1, CDH10, CDH24, CDH5, CDHR3, CDPF1, CEBPE, CELF2, CELSR1, CENPA, CENPN, CEP152, CEP170, CFAP45, CHAMP1, CHCHD6, CHD3, CHFR, CHI3L2, CHML, CHMP7, CHST10, CHST11, CHST15, CIB1, CIMAP2, CLDN20, CLDN7, CLDND2, CLEC16A, CLIP1, CLN5, CLP1, CLPB, CMIP, CMTM4, CNIH2, CNOT3, CNTF, COL11A2, COL4A3, COLQ, COX17, CREB5, CRMP1, CRTAM, CSDE1, CSF2, CSK, CSRNP1, CTLA4, CTNND1, CTSB, CUBN, CUEDC1, CUL1, CUX1, CXXC5, CYFIP2, CYGB, D2HGDH, DAAM1, DAB2IP, DAG1, DAPK2, DBN1, DCLRE1C, DCUN1D2, DCUN1D5, DDOST, DDR1, DDX10, DDX20, DEFA4, DENND3, DGKD, DGKG, DHRS3, DHX36, DICER1, DMRTA2, DNAH3, DNAJC17, DNM3, DNMT3A, DOCK10, DOCK2, DOK2, DOP1B, DPH5, DPP8, DPYSL2, DRG1, DSE, DTL, DUSP14, DUSP4, DYM, DYNC2I1, DYNLT4, DYRK2, EEIG1, EFNA2, EFTUD2, EHHADH, EHMT2, EIF3B, EIF3G, EIF4E, EIF4H, EIPR1, ELAVL4, EOGT, EP400, EPB41L4B, EPGN, EPHA4, EPS15, EPS8L3, EPSTI1, EPX, ERC1, ERICH1, ESR1, ESR2, ETS1, ETV6, EVA1A, EVL, EWSR1, EXOC2, EXOC4, EXT1, EXT2, F2RL3, FAM110A, FAM133B, FAM167B, FAM168A, FAM171A1, FAM20C, FAM78A, FAM8A1, FAS, FASLG, FASTKD4, FBLN2, FBLN7, FBXL14, FBXL17, FBXL4, FCHSD2, FER, FGD2, FGD4, FKBP7, FLOT1, FNDC1, FOXJ3, FOXK1, FOXN3, FOXO1, FOXP1, FXYD1, FYN, GALM, GALNT12, GALNT2, GANAB, GARIN3, GAS7, GATA2, GATA3, GATAD2A, GCNT2, GCSAM, GFI1, GIMAP6, GJB3, GJC1, GNG13, GOLGA3, GPANK1, GPD2, GPHN, GPR162, GPR19, GPR4, GPR68, GRB2, GRK6, GSK3B, GTPBP3, GTSF1L, GUCY1B1, GUCY2D, HAS1, HAUS4, HCAR1, HCST, HDAC4, HERPUD1, HEXA, HEXD, HFM1, HGD, HHLA2, HIP1R, HIPK3, HIVEP2, HIVEP3, HLCS, HMX2, HNF4A, HNRNPDL, HOMER1, HOOK1, HPS4, HRH1, HSD17B12, HSD3B7, HSPG2, HTT, IER3, IFFO2, IFT172, IGF1R, IKZF2, IL10RA, IL12RB1, IL12RB2, IL17RD, IL17REL, IL1RN, IL21, IL21R, IL23A, IL23R, IL33R, IL4, IL9, IMMT, ING5, INPP5K, IQCE, IQGAP3, IRF2BP2, ISCU, ISL2, ISM2, ITGA2, ITGA4, ITGAE, ITGB2, ITPK1, ITPKB, ITPR2, ITPR3, ITPRIP, JARID2, JAZF1, JCAD, KANSL3, KAT2A, KAT6A, KAZN, KCMF1, KCNAB2, KCNJ10, KCNJ6, KCNK16, KCTD1, KCTD4, KCTD9, KDM2A, KDM2B, KIAA0040, KIAA0408, KIAA1549, KIAA1549L, KIF26A, KIR2DL4, KLF12, KLF13, KLF16, KLF7, KLHL2, KLHL25, KMT2E, KMT5B, KRT36, LAG3, LAMA3, LARS2, LAT, LAX1, LBH, LBR, LCK, LCN2, LCP1, LDLRAD4, LEF1, LETM1, LGMN, LILRA2, LIMCH1, LIME1, LIMK1, LIPA, LIPC, LOC728743, LOXL2, LPAR1, LPP, LRFN3, LRIG1, LRP2, LRP6, LRRC27, LRRC8B, LSM2, LST1, LTB, LTBP4, LTC4S, LTO1, LUZP1, LY86, LY9, LYN, M1AP, MAD1L1, MAGI1, MAML2, MAN1C1, MAP2K6, MAP3K21, MAP3K6, MAP4K2, MAPK1, MARCHF3, MASTL, MAT2B, MB21D2, MCCD1, MCM10, MCRS1, MED26, MED27, MEIS1, MEST, METTL17, MFSD2A, MFSD6, MGAT1, MGAT4B, MGLL, MGMT, MICA, MICAL1, MICAL2, MICAL3, MIEF1, MINDY1, MKLN1, MMP11, MOB2, MOSMO, MOV10, MRAP, MRPL13, MRPL18, MRPL52, MRPS6, MS4A13, MS4A2, MTA3, MTSS2, MVB12B, MX1, MYH8, MYL4, MYO1C, MYO1F, MYOM2, N4BP2L1, NABP2, NANOG, NCAPG2, NCKAP5L, NCOA2, NCOR2, NCR3, NDUFA5, NDUFAF5, NDUFS6, NEDD9, NEK5, NELL2, NENF, NET1, NEURL3, NFATC1, NFIX, NFKBIE, NHERF1, NHLRC4, NIBAN1, NKG7, NLK, NLRC3, NME9, NMRAL1, NOB1, NOL10, NPFF, NR4A1, NRG2, NRXN3, NSL1, NSRP1, NSUN2, OSBPL5, OSM, OVOL1, PACS2, PAM, PAPOLG, PAQR5, PARD3, PARP14, PARP15, PARVB, PASK, PCDHGA2, PCGF3, PCNX1, PCYT1A, PDE11A, PDE4B, PDE4D, PDE6H, PDE9A, PDGFA, PDIA5, PEX14, PFKFB3, PHC2, PHLDA1, PHLDA2, PHOSPHO1, PHOX2A, PIEZO1, PIGQ, PIK3R6, PITPNB, PITPNM2, PKD1L3, PLAAT2, PLAGL1, PLAT, PLCD1, PLCG2, PLEC, PLEKHA1, PLEKHA6, PLEKHA7, PLEKHG7, PLXDC1, PLXNB2, PMP22, POFUT2, POLQ, PPP1R14A, PPP2R5E, PPP3CA, PPP4R2, PRDM16, PRELID3A, PREP, PRF1, PRG3, PRKCA, PRKCB, PRKCZ, PRKN, PRMT1, PRNP, PRP4K, PRPSAP1, PRR15L, PRR16, PRR5, PRSS38, PSD, PSD3, PSMA1, PSMB8, PTCHD4, PTPN7, PTPRA, PTPRCAP, PUS7, PWWP3A, PYGB, RAB11FIP4, RAB27A, RAB35, RAB43, RAB7A, RAC2, RADIL, RARA, RARG, RARS2, RASGEF1A, RASGRP2, RASSF1, RASSF2, RASSF5, RBKS, RBM20, RBM38, RBM45, RBM47, RBMS1, RBP3, RBPJ, RCAN3, RCBTB1, RCC2, RELL1, RERE, RFTN1, RGL1, RGS10, RGS12, RGS14, RHAG, RHOBTB1, RHOC, RIIAD1, RIPOR1, RIPOR2, RMP64, RNF103, RNF144A, RNF157, RNF214, RNLS, RNPEP, ROGDI, ROR1, RORA, RORC, RPS26, RPS6KA2, RPTOR, RRM2, RRP12, RTN2, RUNX2, RUNX3, RUVBL1, S100A4, S100B, S100P, S1PR5, SACK1H, SAE1, SAG, SAMD12, SAMD4A, SAMD8, SANBR, SAP30L, SARDH, SARS1, SCLY, SCN11A, SCN8A, SDK1, SECISBP2L, SEL1L3, SEPTIN9, SERINC5, SERP2, SERPINA1, SERPINC1, SFTPB, SGMS1, SH2D1B, SH3BP2, SH3BP5, SHANK1, SHLD1, SHTN1, SIAH2, SIGLEC15, SIRT2, SLAMF1, SLAMF8, SLC11A1, SLC12A7, SLC15A3, SLC16A3, SLC16A5, SLC1A5, SLC22A11, SLC22A15, SLC29A3, SLC30A4, SLC39A11, SLC41A1, SLC4A4, SLC5A10, SLC7A11, SLC7A7, SLC8B1, SLC9B2, SLCO2B1, SLFN12L, SMAD7, SMARCAL1, SMARCD2, SMC1B, SMCHD1, SMCO1, SMG6, SMIM20, SNRPB, SNX18, SNX9, SOCS7, SORBS1, SORBS2, SORCS2, SORL1, SOS1, SPECC1, SPEF2, SPIDR, SPN, SPNS1, SPNS2, SPOP, SPTBN1, SQSTM1, SRBD1, SRI, SRRT, ST3GAL1, ST3GAL5, ST6GALNAC3, STARD13, STARD3, STK17B, STK24, STK38L, STK39, STK40, STN1, STRA6, STRADA, STRADB, STRBP, STRIP2, STX18, STX8, SURF4, SVIL, SWAP70, SYN2, SYNGAP1, SYNGR1, TACC1, TAP2, TAPBP, TAS2R4, TASOR2, TBC1D1, TBC1D10A, TBC1D22A, TBCD, TBL1XR1, TBPL1, TCAF1, TCF12, TCF25, TDP1, TENT4B, TFEB, TFR2, TG, TGFBI, TGFBR2, TGFBR3, TGIF1, TGIF2, TIGD1, TIGIT, TIMM9, TIMP2, TK1, TLE3, TLN1, TLN2, TM4SF19, TM7SF2, TMBIM6, TMCC2, TMEM131L, TMEM138, TMEM154, TMEM163, TMEM165, TMEM184B, TMEM37, TMEM63B, TMEM87B, TMPO, TMTC4, TNF, TNFAIP3, TNFAIP8, TNFRSF13C, TNFRSF1A, TNFRSF8, TNFSF11, TNFSF13, TNIK, TNIP1, TNKS2, TNS3, TP53TG5, TP73, TPCN1, TPD52, TPT1, TRABD2A, TRAF1, TRAF4, TRAK1, TRAPPC9, TRDMT1, TRIB1, TRIM2, TRIM39, TRIM62, TRIM69, TRIO, TSBP1, TSEN15, TSGA13, TSHR, TSNARE1, TSPAN12, TSPAN17, TSPAN33, TTC39C, TTLL6, TTLL8, TULP4, TUT4, UBA3, UBAC2, UBE2D3, UBE2H, UBE4B, UBTF, UBXN11, UBXN7, UHRF1, UNC13D, UPF1, USP6NL, USP7, UST, UTS2B, VGLL4, VOPP1, VPS52, VSIR, VTA1, VWCE, WDR20, WDR46, WDR7, WDR73, WDSUB1, WNK1, WNT5B, WNT8A, WWOX, WWTR1, XKR8, XXYLT1, YPEL2, YTHDF1, ZBTB16, ZBTB17, ZBTB18, ZBTB2, ZBTB34, ZBTB7A, ZC3H12A, ZC3H13, ZC3H4, ZCCHC14, ZDHHC17, ZEB2, ZFAND2A, ZFHX3, ZFP36, ZFPM1, ZFYVE28, ZIK1, ZKSCAN1, ZNF175, ZNF200, ZNF202, ZNF296, ZNF365, ZNF407, ZNF414, ZNF442, ZNF444, ZNF496, ZNF609, ZNF662, ZNF668, ZNF697, ZNF704, ZNF740, ZNF791, ZNF804B, ZNF827, ZNF839, ZNHIT1, ZRANB1, ZSCAN5A, ZYX

Column: 41467_2021_27864_MOESM7_ESM.xlsx-pickCompProbes-UCSC_RefGene_Name
Caption: 4. The heatmaps summarizing the markers in the three libraries are shown in Fig. **3**  Dataset 3
Genes (664): ABLIM1, ACAD11, ACAD8, ACSF2, ACTN1, ADAM10, ADAP2, ADCY3, ADD3, ADGRL4, ADK, AHNAK, AHR, AHRR, AKAP6, ANK1, ANKFY1, ANKRD11, ANKRD28, ANKRD44, ANXA11, AP2A2, AP3M2, AP3S1, APBB1IP, APLP2, APOL3, ARHGAP12, ARHGAP25, ARHGAP26, ARHGAP35, ARHGDIB, ARHGEF3, ARHGEF4, ARHGEF9, ARID3A, ARID3B, ARID5B, ARL3, ARSB, ASAP1, ASB2, ATAD2B, ATG16L2, ATG7, ATL2, ATP11A, ATP1A1, ATP4B, ATP6V0E2, ATP6V1H, ATP9B, ATXN1, ATXN7, ATXN7L1, AURKB, AXIN2, B3GALT4, B4GALT4, B9D1, BABAM2, BACH1, BAHCC1, BANK1, BBOF1, BBX, BCL11B, BCL2, BDP1, BICDL1, BIN3, BLVRA, BMPR1A, BRDT, BTBD19, BTG1, C11orf21, C1orf198, CA5A, CACUL1, CALR, CAMKK2, CAMKMT, CAPG, CARD11, CARMIL1, CASP10, CCDC146, CCDC167, CCDC57, CCDC69, CCDC88C, CCR4, CCR5, CCR7, CCRL2, CD101, CD19, CD248, CD28, CD40LG, CD79A, CD8A, CD8B, CDC42BPB, CDK13, CDK14, CDK15, CDKL4, CDYL, CENPA, CENPF, CEP170, CHD2, CHD7, CHFR, CHI3L1, CHMP7, CHN2, CHRNB3, CHST10, CHST11, CHST15, CHURC1, CLASP1, CLEC16A, CLEC2D, CLIP1, CLPTM1L, CNN2, CNR2, COBL, COG3, COL23A1, COTL1, CPB2, CPEB3, CPM, CPNE6, CPSF3, CREBBP, CRTAM, CRTC3, CTLA4, CTNNBL1, CTPS2, CTSB, CTSW, CUBN, CYB561A3, CYFIP2, CYGB, DAB2IP, DAPK1, DAPP1, DCAF5, DDIT4, DDX17, DEDD2, DENND1A, DENND2D, DENND3, DGKD, DGKG, DHODH, DIABLO, DIAPH1, DIP2C, DNAJA2, DNAJC17, DNAJC3, DNMT1, DOCK10, DOCK8, DPEP2, DPP9, DPYSL2, DRC11, DTNBP1, DTX1, DUS2, EDAR, EFNA5, EFTUD2, EHD4, EIF3M, EIF4G3, EIPR1, ELK3, ELL, EMC8, ENO1, EP400, EPB41L5, EPN1, EPS15L1, ERI3, ERICH1, ESR1, ESYT2, ETFB, ETS1, ETV6, EVL, EXOC4, EXT1, F2R, FAF1, FAM107B, FAM177B, FAM193B, FAM53B, FAN1, FAR1, FARSA, FARSB, FBLN2, FBXO32, FGFBP2, FKBP5, FLOT1, FNBP1, FOXK1, FOXN2, FOXO1, FOXP1, FYB1, FYN, GALNS, GALNT12, GALNT2, GFI1, GFI1B, GGA1, GLT1D1, GNB4, GNS, GP9, GPAT4, GPHN, GPR107, GRAMD1B, GRAP2, GRB2, GRK2, GTF2F2, H1-7, H2BC11, HDAC4, HDC, HEATR5A, HEXA, HIPK3, HIVEP2, HIVEP3, HLA-DMB, HLCS, HMCES, HOPX, HPS4, HRH1, HSD11B1, HSD17B12, HTT, ICOS, IFNG, IGF1R, IGSF3, IKZF3, IKZF4, IL12RB1, IL18RAP, IL1RAP, IL21, IL21R, IL23R, IL6ST, ILDR2, IMMT, INPP4B, INPP5D, IRAK2, ITGAE, ITGAX, ITPKB, IVD, KANSL1, KAT6B, KAZN, KCMF1, KCNQ1, KHDRBS3, KIAA1549, KIF13B, KIF1B, KIF3B, KIR2DL4, KLC1, KLF12, KLF13, KLF7, KLHL2, KLHL29, KLHL6, KLRB1, KLRD1, KLRF1, KMT2C, L3MBTL4, LACTB2, LAG3, LASP1, LCK, LCP1, LDLRAD4, LDLRAP1, LILRA2, LILRA6, LIMS1, LMNB1, LMO7, LNPEP, LPIN1, LPP, LRP5, LUZP1, LYSMD2, LYST, MAD1L1, MAML2, MAN1C1, MAP3K8, MAP4K4, MAPK10, MAPKAP1, MARCHF8, MATK, MAZ, MBNL2, MBTPS1, MCC, MCF2L2, MDM4, ME3, MED12L, MED27, MEIOB, MEIS1, METTL16, MFSD6, MGAT4A, MGRN1, MGST2, MIA2, MLC1, MLLT1, MORC2, MOV10L1, MPO, MSL3, MTSS1, MVD, MYDGF, MYO1C, MYO5C, MYOM2, NAA16, NAV1, NBDY, NCALD, NCK2, NCOA2, NDC80, NDUFB5, NEB, NFASC, NFATC1, NFATC2, NFIA, NFKB1, NIBAN1, NIN, NINJ2, NINL, NLRC5, NLRP3, NMT2, NOTCH1, NPM1, NPTN, NR3C1, NR4A3, NR5A2, NRF1, NRROS, NRXN2, NSL1, NSMCE1, ODF1, OPRM1, OR6B1, OTULIN, PAG1, PAGE2B, PALM2AKAP2, PAM, PAX5, PAXBP1, PCGF5, PCNX1, PCYT1A, PDE3A, PDE7B, PDE9A, PDGFA, PEBP4, PER2, PFDN1, PGS1, PHACTR2, PHEX, PHRF1, PHTF2, PICK1, PIEZO1, PIGR, PIK3AP1, PIK3R1, PIM3, PIP4K2A, PIP5K1B, PIP5K1C, PITPNC1, PKIG, PKM, PLAC8, PLAT, PLCB1, PLEKHG7, PLN, PLXNA4, POFUT1, PPHLN1, PPM1F, PPP2R5A, PPP3CA, PREX1, PRKAR1A, PRKCA, PRKCB, PRKCH, PRKN, PRPF39, PSAP, PSTPIP1, PTK2, PTK2B, PTPRC, PTPRJ, PTX4, PUDP, PYGB, QPCT, QTGAL, RAB27A, RAB43, RAB8B, RALGDS, RANBP3, RAPGEF1, RAPGEF6, RARS2, RASA2, RASAL2, RASSF3, RBM23, RCBTB1, REC8, RERE, RGCC, RGS10, RHOBTB3, RHOF, RHOJ, RIN3, RINL, RIPK2, RIPOR2, RMND5A, RNASET2, RNF10, RNF216, RPA3, RPS26, RPS6KA2, RPTOR, RSRC1, RTN4, SAMD12, SATB1, SBNO1, SCD, SCLY, SCN8A, SCRN1, SDF4, SELL, SEM1, SENP5, SENP7, SEPTIN9, SERINC5, SERPINE2, SF3A1, SFI1, SFMBT2, SFXN5, SH3KBP1, SH3PXD2A, SHANK1, SHISA5, SHTN1, SIGLEC9, SIPA1, SIPA1L1, SKI, SKIL, SLAMF1, SLAMF6, SLC15A4, SLC16A10, SLC22A5, SLC23A2, SLC24A3, SLC35E1, SLC38A1, SLC43A3, SLC51A, SLC7A6, SLC9A1, SLCO5A1, SLFN12L, SLFN5, SMAD2, SMURF1, SMURF2, SNCA, SNTB1, SNW1, SNX29, SNX30, SORL1, SP110, SP140, SPATA4, SPECC1, SPIDR, SRSF7, SSBP3, STAG3, STAM, STAT5B, STIM2, STK17A, STK24, STRADA, STX3, SUPT3H, SYBU, SYN3, SYNJ2, SYNRG, SYT6, SZT2, TANC1, TARBP1, TASOR2, TBC1D2, TBC1D22A, TBC1D2B, TBC1D4, TBCD, TCF12, TCF20, TCF7L2, TCTN1, TELO2, TESC, TESK2, TESPA1, TFB1M, TFR2, TG, THADA, TIAM1, TIMP2, TLE1, TLE3, TMBIM6, TMED10, TMED3, TMEM62, TMEM63A, TNF, TNFAIP8, TNFSF4, TPCN1, TPGS1, TRABD2A, TRAPPC10, TRIO, TRMO, TRRAP, TSHR, TSNAXIP1, TSPAN14, TTC7A, TTF2, TTLL10, TTLL8, TXLNB, TYROBP, UBAC2, UBASH3B, UBE2H, UPP1, USP10, USP24, USP28, USP34, USP37, UTRN, VPS33A, VTI1A, WDFY1, WDFY2, WDR1, WDR20, WDR25, WDR7, WDR70, XPO6, XXYLT1, YWHAE, ZBTB12, ZBTB18, ZBTB20, ZBTB7A, ZCCHC7, ZDHHC14, ZEB1, ZFYVE28, ZHX1, ZHX2, ZNF143, ZNF217, ZNF496, ZNF594, ZNF609, ZNF618, ZNF710, ZNF740, ZNRF2, ZSWIM1
